Source: Rummagene, which extracts columns of genes from supplementary tables. Genes are given as human symbols even where the study used another organism, and not in the table's order.

Genes (9): ALOX5 FILIP1 KBTBD3 MAML3 MTCL3 PC PPFIA2 RARRES1 TM9SF4
Column: main.nxml--Annotation
Caption: monocytes, 3 from NK cells, 2 from CD4+ T cells and 2 from neutrophils (**Table 3**)  Cell-specific methylation sites associated with TNFi response at baselineRARRES1N_ShoreDIRC3MAML3OpenSeaPCPPFIA2TM9SF4ALOX5KBTBD3FILIP1C6orf174

Paper: PMC9118662
